Paper: PMC9579151
Gene lists read by software from the paper's tables and supplementary files (Rummagene). Names were converted to human gene symbols, whatever the organism studied; row order is not kept.

Column: 41467_2022_33849_MOESM8_ESM.xlsx-Supplemental_Table_5-Ensembl_ID
Caption: sequence orthologs for the direct targets identified in our C. elegans analysis (Supplementary Data **5**)  Supplementary Data 5
Genes (275): AASDH, ACSF3, ACSS1, ACSS2, ACSS3, ADAM11, ADAM12, ADAM15, ADAM18, ADAM19, ADAM2, ADAM20, ADAM21, ADAM22, ADAM23, ADAM28, ADAM32, ADAM33, ADAM7, ADAM8, ADAM9, ADAMDEC1, AIP, AIPL1, ALDOA, ALDOB, ALDOC, ALPK1, ANPEP, ARRDC1, ARRDC2, ARRDC3, ARRDC4, ATP5IF1, ATXN1, ATXN1L, BAZ2A, BAZ2B, BBC3, BCL2L1, BIRC5, BTBD17, CBS, CDO1, CHUK, CKS1B, CKS2, CLEC18A, CLEC18B, CLEC18C, CLYBL, COLQ, CRISP1, CRISP2, CRISP3, CRISPLD1, CRISPLD2, CTSB, CYP4V2, DHRS12, DNAJA3, DNAJB9, DRAM1, DRAM2, DUSP11, ECSIT, EEF2K, EEFSEC, EGLN1, EGLN2, EGLN3, ENDOU, ENO1, ENO2, ENO3, ETHE1, FAXC, FBP1, FBP2, FEV, FLI1, FRY, FRYL, FUT3, FUT4, FUT5, FUT6, FUT7, FUT9, GALE, GAPDH, GAPDHS, GBE1, GINS3, GLIPR1, GLIPR1L1, GLIPR1L2, GLUL, GMEB1, GMEB2, GSTA1, GSTA2, GSTA3, GSTA4, GSTA5, GSTM2, GSTM3, GSTM4, GUCY1B1, GYS1, GYS2, HAO1, HAO2, HDAC8, HPGDS, HTR3A, HTR3B, HTR3C, HTR3D, HTR3E, IFT38, IKBKB, IKBKE, JARID2, KATNA1, KATNAL1, KDM1A, KDM4A, KDM4B, KDM4C, KDM4D, KDM4E, KDM4F, KDM5A, KDM5B, KDM5C, KDM5D, KMT5A, LDHA, LDHAL6A, LDHAL6B, LDHB, LDHC, LGALS3BP, LMF1, LMF2, LOC102724560, LPGAT1, LSM10, LVRN, MAP3K4, MARCO, MCCC1, MCEE, MDH1, MDH1B, MEP1A, MEP1B, MGME1, MMACHC, MMUT, MPST, MTPAP, NADK2, NDRG1, NDRG2, NDRG3, NDRG4, NFE2, NFE2L1, NFE2L2, NFE2L3, NFYA, NT5C3A, NT5C3B, NTHL1, NUDT14, OSGIN1, OSGIN2, P4HA1, P4HA2, PAM, PC, PCCA, PCCB, PCK1, PCK2, PHGDH, PHYH, PI15, PI16, PLG, PNPLA8, PNPO, POFUT3, POFUT4, PPARA, PPARD, PPARG, PRKCI, PRKCZ, PRSS1, PRSS21, PRSS22, PRSS27, PRSS3, PRSS33, PRSS36, PRSS38, PRSS41, PRSS48, PRSS50, PRSS53, PRSS8, PSAT1, PSPH, R3HDML, RBFOX1, RBFOX2, RBFOX3, RFC4, RMDN2, RMDN3, RNF14, SDHA, SDHD, SFTPD, SKP1, SLC11A1, SLC11A2, SLC25A10, SLC25A29, SLC26A1, SLC26A11, SLC26A2, SLC26A3, SLC26A4, SLC26A5, SLC26A6, SLC26A7, SLC26A8, SLC26A9, SLC7A10, SLC7A5, SLC7A6, SLC7A7, SLC7A8, SLC7A9, SQOR, TMEM144, TMLHE, TMPRSS9, TPI1, TPSAB1, TPSB2, TPSD1, TPSG1, TRHDE, TST, TUT1, TXNIP, UEVLD, UNK, UNKL, VPS53, WDR83, WNT11, WNT9A, WNT9B, WWOX, ZACN, ZBTB11, ZNF319, ZNF366, ZNF710

Column: 41467_2022_33849_MOESM8_ESM.xlsx-Supplemental_Table_5-HGNC_Symbol
Caption: sequence orthologs for the direct targets identified in our C. elegans analysis (Supplementary Data **5**)  Supplementary Data 5
Genes (275): AASDH, ACSF3, ACSS1, ACSS2, ACSS3, ADAM11, ADAM12, ADAM15, ADAM18, ADAM19, ADAM2, ADAM20, ADAM21, ADAM22, ADAM23, ADAM28, ADAM32, ADAM33, ADAM7, ADAM8, ADAM9, ADAMDEC1, AIP, AIPL1, ALDOA, ALDOB, ALDOC, ALPK1, ANPEP, ARRDC1, ARRDC2, ARRDC3, ARRDC4, ATP5IF1, ATXN1, ATXN1L, BAZ2A, BAZ2B, BBC3, BCL2L1, BIRC5, BTBD17, CBS, CDO1, CHUK, CKS1B, CKS2, CLEC18A, CLEC18B, CLEC18C, CLYBL, COLQ, CRISP1, CRISP2, CRISP3, CRISPLD1, CRISPLD2, CTSB, CYP4V2, DHRS12, DNAJA3, DNAJB9, DRAM1, DRAM2, DUSP11, ECSIT, EEF2K, EEFSEC, EGLN1, EGLN2, EGLN3, ENDOU, ENO1, ENO2, ENO3, ETHE1, FAXC, FBP1, FBP2, FEV, FLI1, FRY, FRYL, FUT3, FUT4, FUT5, FUT6, FUT7, FUT9, GALE, GAPDH, GAPDHS, GBE1, GINS3, GLIPR1, GLIPR1L1, GLIPR1L2, GLUL, GMEB1, GMEB2, GSTA1, GSTA2, GSTA3, GSTA4, GSTA5, GSTM2, GSTM3, GSTM4, GUCY1B1, GYS1, GYS2, HAO1, HAO2, HDAC8, HPGDS, HTR3A, HTR3B, HTR3C, HTR3D, HTR3E, IFT38, IKBKB, IKBKE, JARID2, KATNA1, KATNAL1, KDM1A, KDM4A, KDM4B, KDM4C, KDM4D, KDM4E, KDM4F, KDM5A, KDM5B, KDM5C, KDM5D, KMT5A, LDHA, LDHAL6A, LDHAL6B, LDHB, LDHC, LGALS3BP, LMF1, LMF2, LPGAT1, LSM10, LVRN, MAP3K4, MARCO, MCCC1, MCEE, MDH1, MDH1B, MEP1A, MEP1B, MGME1, MMACHC, MMUT, MPST, MTPAP, NADK2, NDRG1, NDRG2, NDRG3, NDRG4, NFE2, NFE2L1, NFE2L2, NFE2L3, NFYA, NT5C3A, NT5C3B, NTHL1, NUDT14, OSGIN1, OSGIN2, P4HA1, P4HA2, PAM, PC, PCCA, PCCB, PCK1, PCK2, PHGDH, PHYH, PI15, PI16, PLG, PNPLA8, PNPO, POFUT3, POFUT4, PPARA, PPARD, PPARG, PPP1R10, PRKCI, PRKCZ, PRSS1, PRSS21, PRSS22, PRSS27, PRSS3, PRSS33, PRSS36, PRSS38, PRSS41, PRSS48, PRSS50, PRSS53, PRSS8, PSAT1, PSPH, R3HDML, RBFOX1, RBFOX2, RBFOX3, RFC4, RMDN2, RMDN3, RNF14, SDHA, SDHD, SFTPD, SKP1, SLC11A1, SLC11A2, SLC25A10, SLC25A29, SLC26A1, SLC26A11, SLC26A2, SLC26A3, SLC26A4, SLC26A5, SLC26A6, SLC26A7, SLC26A8, SLC26A9, SLC7A10, SLC7A5, SLC7A6, SLC7A7, SLC7A8, SLC7A9, SQOR, TMEM144, TMLHE, TMPRSS9, TPI1, TPSAB1, TPSB2, TPSD1, TPSG1, TRHDE, TST, TUT1, TXNIP, UEVLD, UNK, UNKL, VPS53, WDR83, WNT11, WNT9A, WNT9B, WWOX, ZACN, ZBTB11, ZNF319, ZNF366, ZNF710

Column: 41467_2022_33849_MOESM11_ESM.xlsx-Sup_Fig_9-Unnamed_0
Genes (233): AASDH, ACSF3, ACSS1, ACSS2, ACSS3, ADAM11, ADAM12, ADAM15, ADAM19, ADAM20, ADAM21, ADAM22, ADAM23, ADAM28, ADAM32, ADAM33, ADAM8, ADAM9, AIP, AIPL1, ALDOA, ALDOB, ALDOC, ALPK1, ANPEP, ARRDC1, ARRDC2, ARRDC3, ARRDC4, ATXN1, ATXN1L, BAZ2A, BAZ2B, BBC3, BCL2L1, BIRC5, CBS, CDO1, CHUK, CKS1B, CKS2, CLEC18A, CLEC18B, CLEC18C, CLYBL, COLQ, CRISPLD1, CRISPLD2, CTSB, CYP4V2, DHRS12, DNAJA3, DNAJB9, DRAM1, DRAM2, DUSP11, ECSIT, EEF2K, EEFSEC, EGLN1, EGLN2, EGLN3, ENDOU, ENO1, ENO2, ENO3, ETHE1, FAXC, FBP1, FBP2, FLI1, FRY, FRYL, FUT3, FUT4, FUT6, GALE, GAPDH, GAPDHS, GBE1, GINS3, GLIPR1, GLIPR1L1, GLIPR1L2, GLUL, GMEB1, GMEB2, GSTA1, GSTA4, GSTM2, GSTM3, GSTM4, GYS1, HDAC8, HTR3B, IFT38, IKBKB, IKBKE, JARID2, KATNA1, KATNAL1, KDM1A, KDM4A, KDM4B, KDM4C, KDM4D, KDM5A, KDM5B, KDM5C, KDM5D, KMT5A, LDHA, LDHAL6A, LDHB, LDHC, LGALS3BP, LMF1, LMF2, LPGAT1, LSM10, LVRN, MAP3K4, MCCC1, MCEE, MDH1, MDH1B, MEP1B, MGME1, MMACHC, MPST, MTPAP, NADK2, NDRG1, NDRG2, NDRG3, NDRG4, NFE2, NFE2L1, NFE2L2, NFE2L3, NFYA, NT5C3A, NT5C3B, NTHL1, NUDT14, OSGIN1, OSGIN2, P4HA1, P4HA2, PAM, PC, PCCA, PCCB, PCK2, PHGDH, PHYH, PI15, PI16, PLG, PNPLA8, PNPO, POFUT3, POFUT4, PPARA, PPARD, PPARG, PRKCI, PRKCZ, PRSS1, PRSS21, PRSS22, PRSS27, PRSS3, PRSS36, PRSS53, PRSS8, PSAT1, PSPH, RBFOX1, RBFOX2, RBFOX3, RFC4, RMDN2, RMDN3, RNF14, SDHA, SDHD, SFTPD, SKP1, SLC11A1, SLC11A2, SLC25A10, SLC25A29, SLC26A1, SLC26A11, SLC26A2, SLC26A4, SLC26A5, SLC26A6, SLC26A7, SLC26A8, SLC26A9, SLC7A10, SLC7A5, SLC7A6, SLC7A7, SLC7A8, SLC7A9, SQOR, TMEM144, TMLHE, TMPRSS9, TPI1, TPSB2, TPSG1, TRHDE, TST, TUT1, TXNIP, UEVLD, UNK, UNKL, VPS53, WDR83, WNT11, WNT9A, WNT9B, WWOX, ZACN, ZBTB11, ZNF319, ZNF366, ZNF710

Column: 41467_2022_33849_MOESM1_ESM.pdf-42-PAM
Caption: that it is expressed at levels similar to that of endogenous hif-1 (Supplementary Fig. **1a–e**)  Supplementary Information
Genes (74): ACSS2, ADAM15, ADAM20, ADAM33, AIP, ALDOA, ALDOC, ANPEP, ARRDC1, ARRDC2, ARRDC3, ARRDC4, ATXN1, ATXN1L, BAZ2A, BBC3, CLYBL, CTSB, DRAM2, ECSIT, EGLN1, ENO1, ENO2, ETHE1, FBP1, FBP2, FRY, FUT4, GAPDH, GBE1, GMEB2, GSTA1, GSTM2, GYS1, JARID2, KDM4B, KDM4C, KDM5B, KDM5C, LDHA, LMF1, LVRN, MCEE, MPST, NDRG1, NDRG4, NFE2L1, NFE2L3, NUDT14, P4HA1, P4HA2, PC, PCCB, PNPLA8, POFUT4, PPARA, PPARD, PRSS21, PRSS36, PRSS53, SDHA, SLC25A29, SLC26A1, SLC26A5, SLC26A6, SLC26A9, SLC7A7, TMEM144, TMLHE, TMPRSS9, TPI1, TPSG1, TXNIP, UNK

Column: 41467_2022_33849_MOESM1_ESM.pdf-43-GSTA4
Caption: that it is expressed at levels similar to that of endogenous hif-1 (Supplementary Fig. **1a–e**)  Supplementary Information
Genes (104): AASDH, ACSF3, ACSS3, ADAM11, ADAM12, ADAM21, ADAM22, ADAM28, ADAM9, AIPL1, ALPK1, BAZ2B, BCL2L1, BIRC5, CBS, CDO1, CKS1B, CKS2, CLEC18B, CRISPLD1, CRISPLD2, DHRS12, DNAJB9, DUSP11, EEF2K, EEFSEC, ENO3, FLI1, FRYL, FUT3, GAPDHS, GLIPR1L1, GLIPR1L2, GMEB1, GSTM3, GSTM4, HDAC8, HTR3B, IFT38, KATNA1, KATNAL1, KDM1A, KDM4A, KDM4D, KDM5A, KMT5A, LDHAL6A, LDHB, LDHC, LGALS3BP, LPGAT1, MAP3K4, MCCC1, MDH1, MDH1B, MTPAP, NADK2, NDRG3, NFE2, NFE2L2, NFYA, NT5C3A, NT5C3B, OSGIN1, OSGIN2, PCCA, PCK2, PHGDH, PI15, PI16, PLG, PRKCI, PRSS1, PRSS27, PRSS3, PRSS8, PSAT1, PSPH, RBFOX1, RBFOX2, RBFOX3, RMDN2, SDHD, SFTPD, SKP1, SLC11A1, SLC11A2, SLC26A11, SLC26A4, SLC26A8, SLC7A10, SLC7A5, SQOR, TPSB2, TUT1, UNKL, VPS53, WDR83, WNT9A, WNT9B, WWOX, ZBTB11, ZNF366, ZNF710

Column: 41467_2022_33849_MOESM1_ESM.pdf-44-LSM10
Caption: that it is expressed at levels similar to that of endogenous hif-1 (Supplementary Fig. **1a–e**)  Supplementary Information
Genes (48): ACSS1, ADAM19, ADAM23, ADAM32, ADAM8, ALDOB, CHUK, CLEC18A, CLEC18C, COLQ, CYP4V2, DRAM1, ENDOU, FAXC, FUT6, GALE, GINS3, GLIPR1, GLUL, IKBKB, IKBKE, KDM5D, LMF2, MEP1B, MGME1, MMACHC, NDRG2, NTHL1, PHYH, PNPO, POFUT3, PPARG, PRKCZ, PRSS22, RFC4, RMDN3, SLC25A10, SLC26A2, SLC26A7, SLC7A6, SLC7A8, SLC7A9, TRHDE, TST, UEVLD, WNT11, ZACN, ZNF319
